Source: Rummagene, which extracts columns of genes from supplementary tables. Genes are given as human symbols even where the study used another organism, and not in the table's order.

Genes (6): BAP1 IDH1 SMAD4 TP53 PBRM1 KRAS
Column: mmc2.xlsx-Suppl_Table_2-Unnamed_1
Caption: in the Cancer Research UK Cancer Therapeutics Unit at the Institute of Cancer Research (**Supplementary Table 1**)  Supplementary Tables 1–5

Paper: PMC5863695
